Gene lists read by software from the paper's tables and supplementary files (Rummagene). Names were converted to human gene symbols, whatever the organism studied; row order is not kept.

Genes (6): TAC1, OCA2, SLC9A3, CNR1, CRY1, GDNF
Column: srep13602.nxml--Unnamed_0

Paper: PMC4559770
